Paper: PMC13733691
Gene lists read by software from the paper's tables and supplementary files (Rummagene). Names were converted to human gene symbols, whatever the organism studied; row order is not kept.

Column: v2.xml-Table_1-Gene
Genes (15): EXO1 PRKAB2 MDM4 TAF11 REV3L DICER1 ATR CHEK2 TAF2 TICRR GSK3B NFYA MCM3 BRIP1 CREBBP

Column: v2.xml-Table_2-Gene
Genes (18): LSMEM1 CMYA5 CLDN19 MEFV EDN2 DCAF4L1 AOC3 TMEM81 FREY1 CALHM1 DNAAF1 F2 GPR151 MYOZ3 MEP1B FAM177B AOC2 GPR152

Column: media-2.pdf-5-CALM3
Genes (8): CEP295 PRIM1 SKP2 RANGAP1 PAXIP1 HPF1 DBF4 MTF2

Column: media-2.pdf-5-CCDC57
Genes (8): PSMD11 DTL RFC5 PAXX CEP350 SMAD6 NKX2-5 KIAA0753

Column: media-2.pdf-5-CENPU
Genes (8): MITD1 STIL RNPS1 NUP62 PPP4R2 RAD51D GIGYF2 CPSF4

Column: media-3.pdf-2-Ex11_SE
Genes (9): RAN ZNF248 TAF1D FGFR1OP2 NABP2 POLQ HERC5 CCNK ZNF317

Column: media-6.pdf-0-AOC2
Genes (27): CLDN19 GPR152 MMP13 SPMIP10 CALHM1 DCAF4L1 FAM177B SPEF1 TMEM81 F2 IL13 EDN2 GPR151 KCNJ14 PHETA2 MYOZ3 MAP3K19 LSMEM1 CMYA5 MEFV DNAAF1 FREY1 AOC3 ZMYND10 VSTM5 MEP1B SLC6A4

Column: media-6.pdf-0-AOC2_1
Genes (20): TMEM81 IL13 MYOZ3 KCNJ14 MEFV CLDN19 PHETA2 GPR151 EDN2 LSMEM1 SPMIP10 ZMYND10 CALHM1 AOC3 MAP3K19 MMP13 FAM177B MEP1B CMYA5 F2

Column: media-7.docx-0-Supplementary_Table_S1
Genes (189): CENPU TRAF3IP3 CEP57 TPH2 TRIM34 ZNF468 UBE2I SLF1 MDM4 SAP30BP CUL1 ZNF600 PSMD11 CSTF3 SRSF7 ACKR5 SPEF1 ZNF772 CUL7 POU2F1 ZNF207 CDCA7 MOK DCAF4L1 NKX2-5 SPMIP3 PAXIP1 ANXA11 FGFR1 SRSF5 TBC1D26 TAF11 LGR6 PPP6R3 PPP4R2 MMS22L ZNRD2 DTL MCM8 TICRR ZNF548 VWA5B2 OFD1 TPR MYOZ3 MCM3 SLC26A3 BANP CMYA5 ZNF45 LSMEM1 ELOF1 BRIP1 ZNF248 MEP1B MITD1 GSK3B RFFL TAF2 ESCO2 PAXX REV3L CPSF4 WDR38 ZNF317 BAAT TMEM81 SAXO6 ZNF33A HPF1 HERC5 ZNF616 USP50 ADAM20 BIRC5 DBF4 USP47 RABGGTB POLQ NUP62 KCNJ14 TAF1D MED13 RPL13A RIF1 ZNF649 KIAA0753 EXO1 GBF1 CEP295NL SRSF1 RAD51D GFI1B RANGAP1 DICER1 JMJD1C DRC4 BRD1 NME6 BRCA2 ANKLE2 MMP13 PUM1 SRPK2 EDN2 SCG5 DNAAF1 MEFV FREY1 GPR151 SMAD6 BORA ABCC3 ZNF43 F2 FGFR1OP2 SLC6A4 CFL1 RB1CC1 CEP120 NSD2 AOC2 CSF1R MYO1A TFIP11 XPO5 DDX3X TTI2 PRKAB2 NR2C2AP C1orf162 CABP4 CEP295 WDR49 ZNF528 SRRM1 WRN GPR152 CREBBP PLK4 TSHR NFYA MAP3K19 ALDH8A1 IL13 ACER2 MBTD1 GIGYF2 BIRC6 TCF7 ATXN7L3 ZNF324 ZNF761 PCM1 RFC5 PRAC1 MTF2 FAM177B ZNF669 TOP3B CEP350 BRD8 SKP2 CNOT2 CALHM1 PHETA2 CCDC57 ATR INTS6 CLDN19 AOC3 ZMYND10 ZNF195 NABP2 PYGM PRIM1 CALM3 ZNF484 SHBG CHEK2 BCL7B OARD1 RAD54L VSTM5 RNPS1 SPMIP10 ATXN3 FNDC7 TFAM

Column: media-8.xlsx-Sheet1-Supplementary_Table_S2
Genes (385): OTULIN PAXX PBX3 TMEM231 RPGRIP1L BRCA2 DNAJC16 C2orf42 NARS2 ESF1 NPNT ATXN7L3 CFL1 TRAFD1 NFYA GOLT1B TLE4 MITD1 EFL1 ATP5MJ ZNF550 ATG4A ANKRD10 GART RMP64 VPS26B CSTF3 SRRM1 GSK3B TTI2 OARD1 AKAP10 MRPS18C HSPE1 SFSWAP RBM14-RBM4 ZNF248 RNF7 NCAPD3 CEP57 TFIP11 ZNF600 PUM1 NOL11 IP6K2 ABHD5 STARD4 UBQLN1 PIGX LRIF1 NUP62 RPL13A NKTR FGFR1 PIK3C2A MON2 DRC4 ESCO2 KIF9 SRPK2 FAM161A DDX42 MED21 ANXA11 MTAP REXO2 TRIM2 TRMU SLC22A23 HERC5 ARRDC1 RSRP1 BRIP1 RFFL RABGGTB BANP SERINC1 PPP4R2 QKI ZNF106 FRS2 UBE2I SRSF7 SGTB GRK6 GOSR1 CDC42BPA ZNF616 PLK4 ANKRD13C MCM8 PRRC2C SAXO6 ADAT1 TFAM FGFR1OP2 ANKRD36 DICER1 TMBIM6 FSD1L TICRR ZFX LARS1 VPS54 ELOF1 KIAA0586 SNAPC1 USP34 MBTD1 CHD1 SAP30BP MDM4 MCM3 NT5C TUT7 TAF1D GIGYF2 RAD54L TLE1 ATP13A3 SAR1A RFX5 RFK ATR TRAF4 PPP6R3 EXO1 PMM2 PDIA4 CUL7 AMPD2 RFC5 ALG13 POU2F1 PIGP CPSF4 FBXO38 USP47 JMJD1C CSNK1G1 SAMD10 TENT2 GNL3 ZNF484 SMAD5 CHD8 RB1CC1 STK16 ZNF761 TM2D3 ZNF772 TMEM68 HNRNPDL CEP295 BRD1 ABCA5 CCDC134 AASDH CCDC66 GPBP1L1 DMXL1 SDHAF2 IQCB1 TAF11 RAD51D ASAP1 RAN CCNK SLF1 PDIK1L HPS4 NCAM1 SKP2 ZNF324B RNPS1 RBM39 BLTP2 VHL XPO5 ZNF649 LRRFIP1 RPS19 NOD1 TOR1AIP2 HSPA9 BIRC5 RTN4 WRN MRPL15 ACER2 PROSER1 MEF2D CIP2A P2RX5 ANKRD13D BSCL2 ZNF451 SSX2IP PRKAB2 AHI1 ZNF528 SRRM2 FZD6 ARL15 UBE3B GPBP1 THRAP3 KRIT1 EIF4A2 CDS2 HSD17B4 ZNF598 THAP6 NSD2 CUL1 PRIM1 SOCS6 ZNF639 CHEK2 TCF7 METTL6 DDX23 CCDC57 LMBR1 NVL ARHGAP12 CALM3 TSSC4 MRM2 TTC23 HPF1 RPL41 UPP1 RPP30 TIMM23B UBAP1 OBI1 POLQ GEMIN2 CHEK1 CENPU TOP3B LRP12 PPM1M DUSP4 INTS6 BRPF1 FAM111B ATP6V0A1 XPO6 DDX3X DDX10 RIF1 LRSAM1 GNPAT MTF2 NAT9 OFD1 ATAD2B KIF21A ATP5PD MFF PAXIP1 ZNF548 ARMCX5 FKTN ZNF845 MTMR12 CEP350 CFAP20DC RAB3GAP2 AAGAB LZTR1 SUDS3 SCAF4 TRMT1L DNAJC24 RSRC2 CDCA7 RPAIN MOK AP2M1 MTDH NDUFAF5 ZNF669 TXNRD3 OSBPL10 ZNF468 ERI2 MTRF1L UCKL1 SYDE2 ZNF195 OPA1 ARMC6 KHDC4 CNOT2 CCDC50 KLC2 ZNF45 PNISR SMAD6 CPNE1 ADAR BORA RPL9 PRPF39 TAF2 TMEM263 RANGAP1 ZNF33A UBE3A MARK3 ZNF384 PAQR3 TXNL1 KIAA0753 PHTF2 MEF2A CEP120 PUS1 NKX2-5 AUP1 ASH1L HDDC3 BRD8 DTL STIL ZNF317 PDE7A ERVK3-1 ANKLE2 ALAS1 RAB23 ATG12 LUC7L3 TPR HEATR1 PAPOLG PCM1 CLNS1A ZDHHC9 ZNF43 NABP2 XPO7 ATG7 DBF4 DENND2B MOSPD1 PLEKHH3 CLEC2D PIGF ZNRD2 KRR1 RIC8B MRPL18 C21orf58 CPLANE1 DHX30 RBM4B PSMD11 BLOC1S3 USP48 REV3L MED13 ATXN3 LDAF1 SRSF5 OTUD3 BIRC6 NME6 CREBBP PI4KB NR2C2AP GBF1 ZNF3 PRELID3B ZNF207 PRRC2B G3BP1 CHCHD2 PCDHGC3 CNOT8 FBF1 MMS22L

Column: media-9.docx-0-gene_symbol
Genes (62): CUL7 CHEK1 CEP57 MDM4 ZNF528 SRSF7 FGFR1OP2 INTS6 PRKAB2 FGFR1 HERC5 GBF1 ZNF616 TFAM ZNF45 ZNF468 RAN TAF1D ZNF649 SLF1 REV3L BRD8 OFD1 JMJD1C ATR NFYA TAF2 CREBBP DDX3X ZNF207 BRIP1 NABP2 EXO1 SSX2IP MCM3 TTI2 BIRC6 TAF11 GSK3B SRRM1 ZNF317 ZNF669 CSTF3 NR2C2AP BIRC5 MED13 ZNF248 TFIP11 PLK4 ANXA11 MMS22L MBTD1 ACER2 ZNF772 RB1CC1 ESCO2 CHEK2 TICRR POLQ CCNK DICER1 NCAPD3

Column: media-10.docx-0-Protein_A
Genes (15): MCM3 CHEK2 TICRR TAF11 DICER1 BRIP1 PRKAB2 MDM4 CREBBP TAF2 EXO1 GSK3B SRSF1 CHEK1 ATR

Column: media-10.docx-0-Protein_B
Genes (9): TAF2 EXO1 TICRR CHEK2 TP53 ATR CHEK1 NFYA REV3L

Column: media-12.xlsx-Figure_4C-Figure_4C; media-12.xlsx-Figure_6-Figure_6; media-12.xlsx-Supplementary_Figure_S6-Supplementary_Figure_S6
Genes (28): LSMEM1 MAP3K19 DNAAF1 AOC3 DCAF4L1 MYOZ3 SLC6A4 ZMYND10 TMEM81 CALHM1 PHETA2 GPR151 IL13 FAM177B F2 KCNJ14 MMP13 FREY1 AOC2 GPR152 SPMIP10 SPEF1 CLDN19 MEP1B MEFV VSTM5 EDN2 CMYA5

Column: media-12.xlsx-Figure_5A_and_5B-Unnamed_1
Genes (7): HEXIM1 SPMIP10 AOC3 HEXIM2 MYOZ3 MEFV AOC2

Column: media-12.xlsx-Supplementary_Figure_S4A-Supplementary_Figure_S4A
Genes (56): PHETA2 CMYA5 WDR38 BAAT ABCC3 TPH2 LGR6 FAM177B PRAC1 SLC26A3 FREY1 CLDN19 AOC3 SCG5 F2 VWA5B2 C1orf162 ZMYND10 CSF1R SHBG ADAM20 TSHR KCNJ14 GPR151 GFI1B CABP4 TRAF3IP3 VSTM5 DCAF4L1 MYO1A GPR152 SPMIP3 LSMEM1 MMP13 IL13 EDN2 MAP3K19 USP50 CEP295NL MEFV ACKR5 TMEM81 SPEF1 WDR49 AOC2 PYGM FNDC7 CALHM1 ALDH8A1 TRIM34 MEP1B MYOZ3 DNAAF1 SLC6A4 SPMIP10 TBC1D26

Column: media-12.xlsx-Supplementary_Figure_S4B-Supplementary_Figure_S4B
Genes (32): DNAAF1 AOC2 FREY1 CLDN19 MMP13 LSMEM1 MEP1B SLC6A4 IL13 PHETA2 SLC26A3 CALHM1 VSTM5 TMEM81 KCNJ14 CABP4 ZMYND10 SPEF1 CMYA5 F2 MEFV BAAT DCAF4L1 USP50 AOC3 MYOZ3 MAP3K19 GPR151 FAM177B SPMIP10 GPR152 EDN2

Column: media-12.xlsx-Supplementary_Figure_S5-Supplementary_Figure_S5
Genes (6): AOC3 SPMIP10 MYOZ3 AOC2 RPL13A MEFV
